Paper: PMC5189935 (part 5 of 7)
Gene lists read by software from the paper's tables and supplementary files (Rummagene). Names were converted to human gene symbols, whatever the organism studied; row order is not kept.

Column: pmed.1002201.s013.xlsx-HR_HER2-_deletion-1p36_12
Caption: HR−/HER2− samples in order to control for disease subtypes. Focal peaks are listed in **S4 Table**  Gistic2 results.(XLSX)  Click here for additional data file
Genes (246): CELA3A NIPAL3 PRAMEF18 VWA5B1 SPEN TAF12 LDLRAP1 SDC3 FAM43B RPS6KA1 FAM131C EMC1 ATP13A2 ZBTB40 PRAMEF15 PLA2G2C GPN2 MICOS10 MAP3K6 PTPRU IFFO2 MFAP2 PLA2G5 WDTC1 C1QA PRAMEF14 SRRM1 PRAMEF5 SLC30A2 PRAMEF13 PNRC2 SMPDL3B CPLANE2 TCEA3 TENT5B PRAMEF10 SRARP TRNP1 DDI2 C1QB KDM1A FBLIM1 PADI3 TRIM63 CELA2B PLA2G2F SNRNP40 C1QC SH3BGRL3 IFI6 NBL1 PRAMEF9 NBPF3 PITHD1 DHDDS MUL1 ALPL NCMAP PINK1 NUDC ZNF436 DHRS3 SESN2 STX12 LDLRAD2 PRAMEF8 PRAMEF12 EPHB2 CELA3B SDHB LUZP1 CEP85 TMEM82 TMEM50A ASAP3 PADI1 LRRC38 PDIK1L CD52 AGMAT PRAMEF6 GPR3 ALDH4A1 RCC1 PRDM2 PADI6 HTR1D PIGV SPATA21 MTFR1L NBPF1 RAB42 LAPTM5 CATSPER4 NECAP2 SLC66A1 WASF2 EPHA8 KLHDC7A UBXN11 HNRNPR ARID1A FGR SERINC2 CRYBG2 RHD ZNF593 ARHGEF10L DNAJC8 CNKSR1 LIN28A NKAIN1 PRAMEF4 AADACL4 PRAMEF11 GMEB1 SLC25A34 PADI4 TMCO4 RHCE ECE1 PHACTR4 SLC9A1 THEMIS2 DDOST AKR7A2 ARHGEF19 CAPZB PRAMEF1 PPP1R8 HP1BP3 YTHDF2 AUNIP CLCNKB SFN ID3 PTAFR CDA HMGN2 PLA2G2D UBR4 PADI2 ZCCHC17 HTR6 OPRD1 PUM1 SZRD1 CTRC AADACL3 AHDC1 RUNX3 NR0B2 MATN1 CELA2A STMN1 MAN1C1 RPL11 FAM110D AKR7A3 HMGCL KAZN DNAJC16 KIF17 CASP9 E2F2 PLA2G2E HSPB7 PAQR7 PRAMEF2 PLA2G2A KDF1 GALE CD164L2 MRTO4 MICOS10-NBL1 TRNAU1AP FUCA1 SYF2 PRAMEF19 TAS1R2 EIF4G3 FCN3 EFHD2 RAP1GAP EYA3 ACTL8 FBXO42 CFAP107 ATP5IF1 TMEM51 RPA2 IL22RA1 EPB41 ZDHHC18 MECR RCAN3 PRAMEF7 FAM76A PLEKHM2 CDC42 OTUD3 HSPG2 USP48 IGSF21 CNR2 TMEM200B RSRP1 SELENON MYOM3 AKR7L FABP3 CROCC ZNF683 ZBTB17 IFNLR1 FHAD1 SRSF4 UQCRHL PRAMEF20 PAX7 RNF186 SH2D5 PRAMEF17 SYTL1 MACO1 SRSF10 UBXN10 HNRNPCL1 CLIC4 PDPN STPG1 MED18 LYPLA2 EXTL1 PAFAH2 EPHA2 ELOA CLCNKA TMEM222 CAMK2N1 GPATCH3 XKR8 PRAMEF22 RCC2 GRHL3 WNT4

Column: pmed.1002201.s013.xlsx-HR_HER2-_deletion-15q24_2
Caption: HR−/HER2− samples in order to control for disease subtypes. Focal peaks are listed in **S4 Table**  Gistic2 results.(XLSX)  Click here for additional data file
Genes (227): CERS3 ARRDC4 CYP11A1 IL16 ZFAND6 UNC45A TBC1D2B NEO1 HIGD2B IMP3 SNRPA1 ISL2 HEXA NR2E3 CRTC3 ISLR2 HMG20A EDC3 FSD2 GOLGA6L9 SPATS1 IGF1R RGMA SNUPN BLM ARPIN-AP3S2 ZNF774 MPI FAM219B FANCI BBS4 CD276 ANKRD34C PEX11A C15orf40 IQGAP1 SAXO2 NR2F2 SNX33 WDR73 CRABP1 CYP1A2 TLE3 PTPN9 CHSY1 RHCG TMEM202 PCSK6 PGPEP1L THSD4 ADPGK CSK LYSMD4 CPLX3 PKM RLBP1 NGRN SELENOS TLNRD1 LMAN1L WDR93 NOX5 SYNM GRAMD2A MINAR1 BCL2A1 TMEM266 LINGO1 MEF2A GOLGA6B INSYN1 GDPGP1 IDH2 CIB1 ALPK3 CIB2 ARIH1 CEMIP PEAK1 ABHD2 ETFA RPLP1 TTLL13 AP3B2 MTHFS SLCO3A1 CYP1A1 MESP1 PLIN1 LOXL1 PARP6 TSPAN3 DET1 ISLR CTSH THAP10 HCN4 ULK3 COX5A LRRC28 AKAP13 LRRC49 RPP25 HDDC3 MFGE8 CELF6 MYO9A NEIL1 TBC1D21 TMC3 CHRNA5 FBXO22 KIF23 MRPL46 ADAMTSL3 STARD5 SEC11A PAQR5 ARID3B GLCE SIN3A ACAN UBL7 PSMA4 ALDH1A3 SPESP1 ARNT2 SEMA4B CLK3 PPCDC PDE8A TM6SF1 SCAMP5 SH2D7 MCTP2 UACA MESD GOLGA6A SKIC8 IDH3A PRMT2IP CFAP161 CORO2B COMMD4 RCN2 VPS33B PRC1 OR4F6 MORF4L1 ZNF710 GOLGA6D BNC1 CHRNB4 CCDC33 LARP6 BTBD1 SCAPER MAN2A2 HYKK RPS17 NTRK3 SLC28A1 STOML1 ST8SIA2 PML TTC23 STRA6 NMB OR4F15 GOLGA6L10 LRRK1 WHAMM CSPG4 RCCD1 NRG4 TMED3 TARS3 AP3S2 GOLGA6C SEMA7A ZNF592 KIF7 SCAMP2 UBE2Q2 DNAJA4 TICRR CHD2 AEN FURIN SENP8 CPEB1 HDGFL3 ZSCAN2 NPTN ST20-MTHFS RASGRF1 ISG20 MRPS11 HOMER2 REC114 PSTPIP1 ADAMTS7 HAPLN3 MEX3B MAN2C1 ABHD17C ADAMTS17 TM2D3 MESP2 SH3GL3 IREB2 FAH FES KLHL25 LINS1 POLG ASB7 ACSBG1 FAM174B CHRNA3 CIMAP1C RAMAC ANP32A AGBL1 SV2B ITGA11 ANPEP

Column: pmed.1002201.s013.xlsx-HR_HER2-_deletion-11p15_1
Caption: HR−/HER2− samples in order to control for disease subtypes. Focal peaks are listed in **S4 Table**  Gistic2 results.(XLSX)  Click here for additional data file
Genes (5): PIK3C2A RPS13 PLEKHA7 NUCB2 NCR3LG1

Column: pmed.1002201.s013.xlsx-HR_HER2-_deletion-13q14_12
Caption: HR−/HER2− samples in order to control for disease subtypes. Focal peaks are listed in **S4 Table**  Gistic2 results.(XLSX)  Click here for additional data file
Genes (8): TPT1 GTF2F2 GPALPP1 TSC22D1 KCTD4 COG3 NUFIP1 SLC25A30

Column: pmed.1002201.s013.xlsx-HR_HER2-_deletion-19p12
Caption: HR−/HER2− samples in order to control for disease subtypes. Focal peaks are listed in **S4 Table**  Gistic2 results.(XLSX)  Click here for additional data file
Genes (203): CASP14 KCNN1 ZNF253 SLC7A9 ZNF254 SLC35E1 ZNF486 ZNF333 TMEM59L FAM32A OR7A17 VSTM2B SLC27A1 GDF1 BRD4 ANKLE1 EPHX3 ZNF98 PGLYRP2 SSBP4 USHBP1 OR10H5 CYP4F2 CYP4F11 BORCS8 REX1BD WIZ HOMER3 ZNF626 LSM4 CERS1 MAP1S NOTCH3 ZNF90 ZNF430 TM6SF2 TSSK6 COLGALT1 CYP4F22 TMEM221 JUND MRPL34 BORCS8-MEF2B PBX4 RASAL3 PTGER1 TPM4 PRKACA NWD1 UPF1 CRLF1 ANKRD27 COMP OR7C2 UNC13A NCAN OR10H2 NXNL1 ZNF493 NUDT19 BABAM1 SIN3B FCHO1 ASF1B LPAR2 RAB8A ADGRE2 ZNF101 NR2F6 JAK3 TEKTL1 DPY19L3 ZNF208 MYO9B RAB3A ZNF99 ADGRE3 CPAMD8 HACL2 OR1I1 PIK3R2 B3GNT3 OR10H3 GDF15 ZNF507 PGLS NIBAN3 USE1 ZNF91 ANO8 C19orf12 CCNE1 OR10H1 ZNF257 ISYNA1 OR7C1 DDX39A ZNF726 ZNF43 ABHD8 AKAP8L DDX49 TSHZ3 SMIM7 COPE MPV17L2 CILP2 RGS9BP YJEFN3 MVB12A ADGRL1 ZNF681 ZNF714 MAST3 TECR RPL18A PDCD5 CYP4F12 ZNF676 BST2 ZNF675 ZNF93 FKBP8 ZNF738 RFXANK LRRC25 UBA52 PLEKHF1 INSL3 TDRD12 ZNF506 HSH2D HAUS8 PKN1 ZNF100 ZNF682 URI1 POP4 TMEM161A AKAP8 ZNF708 ZNF737 MEF2B OCEL1 SLC5A5 IL12RB1 CYP4F8 NDUFA13 ZNF492 OR7A10 CALR3 GATAD2A DDA1 KLF2 ELL AP1M1 UQCRFS1 F2RL3 PDE4C C19orf44 SUGP1 IFI30 FAAP24 ATP13A1 MED26 ZNF431 CLEC17A GMIP RPSA2 ARMC6 IQCN CYP4F3 CHERP GTPBP3 ARRDC2 PGPEP1 OR7A5 MAU2 NDUFB7 GIPC1 ZNF536 EPS15L1 KLHL26 PLVAP ZNF429 OR10H4 ZNF85 NR2C2AP SYDE1 KXD1 CCDC124 ZNF724 SUGP2 DNAJB1 CIB3 SLC25A42 CRTC1 ZNF14 ZNF729 CEP89 HAPLN4 TMEM38A SLC1A6

Column: pmed.1002201.s013.xlsx-HR_HER2-_deletion-19p13_2_1
Caption: HR−/HER2− samples in order to control for disease subtypes. Focal peaks are listed in **S4 Table**  Gistic2 results.(XLSX)  Click here for additional data file
Genes (65): ARHGEF18 ANGPTL4 ZNF426 PNPLA6 MUC16 ACTL9 SAXO5 CLEC4G STXBP2 ZNF317 ZNF414 MBD3L1 ZNF699 MCOLN1 RPS28 EVI5L PET100 CLEC4M ZNF121 ZNF558 TRAPPC5 MAP2K7 HNRNPM OR7E24 MCEMP1 ZNF559 OR2Z1 OR7G1 MYO1F MARCHF2 SNAPC2 FBN3 ZNF266 OR7G3 ZNF177 CERS4 PCP2 RAB11B ZNF846 ZNF358 CAMSAP3 ADAMTS10 XAB2 OR7D4 LRRC8E ZNF562 CD209 OR7D2 TIMM44 ELAVL1 NDUFA7 FCER2 FBXL12 PEX11G CTXN1 PRAM1 CD320 RETN ZNF559-ZNF177 CCL25 OR1M1 KANK3 ZNF561 OR7G2 ZNF560

Column: pmed.1002201.s013.xlsx-HR_HER2-_deletion-7q11_23
Caption: HR−/HER2− samples in order to control for disease subtypes. Focal peaks are listed in **S4 Table**  Gistic2 results.(XLSX)  Click here for additional data file
Genes (56): GTF2I YWHAG DNAJC30 RFC2 HIP1 POM121 POMZP3 FKBP6 TMEM270 TRIM73 MLXIPL CLIP2 BAZ1B STX1A TBL2 SSC4D RCC1L GTF2IRD1 CCL26 DTX2 TYW1B FZD9 EIF4H CALN1 METTL27 UPK3B AUTS2 HSPB1 POR BUD23 RHBDD2 POM121C TRIM74 VPS37D CCL24 SRRM3 STYXL1 ABHD11 ZP3 SPDYE8 LAT2 GTF2IRD2 TMEM120A CLDN4 GTF2IRD2B BCL7B ELN SPDYE5 MDH2 LIMK1 NSUN5 CASTOR2 TRIM50 GALNT17 NCF1 CLDN3

Column: pmed.1002201.s013.xlsx-HR_HER2-_deletion-4p16_3
Caption: HR−/HER2− samples in order to control for disease subtypes. Focal peaks are listed in **S4 Table**  Gistic2 results.(XLSX)  Click here for additional data file
Genes (68): SPON2 FGFR3 PPP2R2C GRK4 TNIP2 CTBP1 ZNF732 EVC ASPNAT EVC2 HAUS3 SLC75A1 RNF4 IDUA NICOL1 PDE6B ZNF721 TACC3 SLC49A3 FGFRL1 ZNF595 HGFAC JAKMIP1 STK32B RGS12 NELFA MSANTD1 DGKQ TMEM128 ZBTB49 PIGG HTT ADD1 STX18 DOK7 GAK TMEM129 ZNF718 LRPAP1 LYAR MAEA MAN2B2 UVSSA ZFYVE28 RNF212 MSX1 SH3BP2 NSD2 SLBP ADRA2C POLN WFS1 SLC26A1 ZNF141 OTOP1 PCGF3 CPLX1 MYL5 FAM53A TMEM175 CYTL1 MXD4 NSG1 FAM193A ATP5ME CRMP1 LETM1 NOP14

Column: pmed.1002201.s013.xlsx-HR_HER2-_deletion-22q12_2
Caption: HR−/HER2− samples in order to control for disease subtypes. Focal peaks are listed in **S4 Table**  Gistic2 results.(XLSX)  Click here for additional data file
Genes (149): PRR14L LGALS1 MIEF1 APOBEC3A TMEM184B PATZ1 SUN2 NAGA C22orf42 TRIOBP KCTD17 ST13 MPST CSNK1E ATF4 HMGXB4 RASD2 SYNGR1 DEPDC5 APOL5 APOBEC3H TOB2 SNU13 SH3BP1 CYTH4 APOBEC3C RPS19BP1 XRCC6 MEI1 CDC42EP1 APOL4 EP300 PHETA2 TMPRSS6 JOSD1 FOXRED2 PVALB TNRC6B CSF2RB POLR3H APOBEC3B ENTHD1 SHISA8 ZC3H7B RPL3 MRTFA SMDT1 PMM1 LARGE1 KDELR3 PHF5A MCHR1 TXN2 NPTXR APOL3 TAB1 DMC1 BAIAP2L2 ISX ANKRD54 RBX1 CBX7 SLC5A4 TST DDX17 TEF RTCB SFI1 EIF3D POLR2F APOBEC3F GRAP2 DNAL4 CCDC134 ELFN2 NDUFA6 C1QTNF6 BPIFC TIMP3 GTPBP1 H1-0 MCM5 DRG1 CBX6 APOL2 IFT27 L3MBTL2 CIMIP4 SGSM3 WBP2NL APOBEC3D CSDC2 CACNG2 PISD LGALS2 PDGFB NCF4 GCAT GGA1 SMIM45 APOBEC3G ACO2 IL2RB MB PDXP CHADL CENPM EIF3L CBY1 SYN3 SACK1F PLA2G6 RFPL2 NOL12 TOM1 PIK3IP1 ADSL MYH9 XPNPEP3 DESI1 SSTR3 FBXO7 APOL1 YWHAH MFNG RBFOX2 MGAT3 TNFRSF13C KCNJ4 APOL6 CACNA1I PICK1 CARD10 TOMM22 SOX10 SREBF2 RFPL3 SLC5A1 GALR3 EIF4ENIF1 C22orf23 MICALL1 MAFF RAC2 SLC25A17 DNAJB7 SLC16A8 RANGAP1 HMOX1

Column: pmed.1002201.s013.xlsx-HR_HER2-_deletion-4q13_3
Caption: HR−/HER2− samples in order to control for disease subtypes. Focal peaks are listed in **S4 Table**  Gistic2 results.(XLSX)  Click here for additional data file
Genes (263): G3BP2 MRPS18C SPARCL1 EMCN PPAT PKD2 DNAJB14 PDCL2 ARL9 CNGA1 TBCK ABRAXAS1 STPG2 SPATA18 CXCL13 NPNT UBA6 GRSF1 CFAP299 UGT2A2 MMRN1 AFP CABS1 SYT16 CXXC4 COX7B2 CDKL2 SLC4A4 GABRA4 SMR3B TECRL CCNG2 ADH4 LNX1 SCARB2 SMARCAD1 CENPC PF4V1 MTTP POLR2B CXCL5 DCUN1D4 USP46 SRD5A3 SMR3A AFM GSTCD COX18 AIMP1 UGT2A1 ATP10D FDCSP TMEM165 SPP1 ENOPH1 GRID2 CNOT6L SLC10A6 SNCA TSPAN5 ATOH1 SLC10A4 OPRPN HPSE CXCL3 CXCL8 PPM1K HSD17B13 FRAS1 UGT2B10 CCNI PIGY TRMT10A ERVMER34-1 CLOCK PPEF2 FRYL ANXA3 LAMTOR3 PAICS JCHAIN UGT2A3 PARM1 PPP3CA CCDC158 IBSP PLAC8 AASDH CENPE NFXL1 MRPL1 GSX2 FAM47E HERC3 HERC5 USO1 NKX6-1 ADH1C LRRC66 RASGEF1B DAPP1 UGT2B7 CRACD WDFY3 NAAA SGCB HSD17B11 AMTN ANKRD17 EPHA5 CHIC2 TXK FAM13A NUDT9 CXCL10 CWH43 MAPK10 HTN1 MOB1B FAM47E-STBD1 BMP3 PPBP SCD5 HELQ MEPE ARHGEF38 DDIT4L PDGFRA TEC BDH2 MANBA HERC6 NIPAL1 NFKB1 ZAR1 STAP1 CXCL6 ADH5 H2AZ1 OCIAD2 CSN2 COMMD8 IGFBP7 INTS12 CORIN AREG THAP6 MTHFD2L HTN3 EXOC1 UTP3 HPGDS GPRIN3 PRDM8 CEP135 UGT2B4 SULT1B1 ADH1A SLAIN2 AMBN ART3 TMEM150C LIN54 C4orf17 SEC31A SRP72 TMPRSS11F STBD1 BMPR1B ABCG2 KLHL8 METAP1 ADH6 CSN3 CXCL9 DMP1 CXCL1 GABRB1 RCHY1 THAP9 COPS4 SHROOM3 CXCL11 HOPX PDHA2 BTC NAA11 ANTXR2 SLC39A8 GC EIF4E NUP54 NMU MUC7 UBE2D3 CDS1 STATH CISD2 TMPRSS11E NPFFR2 ODAM GK2 ENAM DCK FGF5 KDR ODAPH SCFD2 SLC9B2 SLC9B1 SULT1E1 TMPRSS11B KIT UGT2B15 C4orf36 AFF1 FIP1L1 REST HNRNPDL TMPRSS11D RASL11B PPA2 DSPP COQ2 UNC5C CSN1S1 SOWAHB PRR27 HNRNPD ADAMTS3 NAP1L5 ADH7 SDAD1 PDLIM5 PRKG2 UGT2B28 TIGD2 CCSER1 RAP1GDS1 NOA1 EPGN TACR3 RUFY3 ADH1B PF4 SPINK2 RASSF6 GNRHR TET2 EREG BANK1 CXCL2 ADGRL3 UGT2B11 ALB YTHDC1 UGT2B17 BMP2K ARHGAP24 OCIAD1 TMPRSS11A PTPN13 PAQR3

Column: pmed.1002201.s013.xlsx-HR_HER2-_deletion-5q13_2
Caption: HR−/HER2− samples in order to control for disease subtypes. Focal peaks are listed in **S4 Table**  Gistic2 results.(XLSX)  Click here for additional data file
Genes (20): RAD17 PIK3R1 OCLN GTF2H2 SERF1B SERF1A SMN1 SLC30A5 CCDC125 GTF2H2C_2 SMN2 CDK7 CENPH BDP1 GTF2H2C CCNB1 MARVELD2 TAF9 KGD4 NAIP

Column: pmed.1002201.s013.xlsx-HR_HER2-_deletion-19q13_2
Caption: HR−/HER2− samples in order to control for disease subtypes. Focal peaks are listed in **S4 Table**  Gistic2 results.(XLSX)  Click here for additional data file
Genes (328): LYPD5 GSK3A NCCRP1 IGFL3 CCDC8 PVR EXOC3L2 EHD2 MAP4K1 CKM RSPH6A ARHGEF1 CIC EMP3 CABP5 ERF ZNF180 LTBP4 RABAC1 PPP1R37 SMG9 ZNF607 ZNF566 RYR1 ZNF527 IGFL2 CCNP CCDC97 HNRNPL ZNF567 IRGQ RTN2 CEACAM5 RASGRP4 NFKBIB CEACAM1 PTGIR CEACAM3 ZNF146 CLPTM1 ERICH4 CEACAM19 LGALS4 ZNF227 HIPK4 ARHGAP35 FBL SLC8A2 NANOS2 PNMA8B C5AR2 TTC9B TMEM160 ZFP14 SNRPA PSG3 PAFAH1B3 CADM4 ELSPBP1 PSG7 CEACAM4 SPRED3 ZNF296 FOSB YIF1B EXOSC5 MEIS3 ZNF576 ZNF260 LEUTX KCNK6 BSPH1 DEDD2 POLR1G ZNF235 ZNF229 SPINT2 PGLYRP1 SAE1 SERTAD3 ZNF575 CYTH2 ZFP36 RAB4B THAP8 ZNF780B ACTN4 ZNF420 GRWD1 EID2 CYP2A7 ZNF461 CARD8 ZNF233 CBLC DMRTC2 MIA SARS2 SIRT2 LGALS16 ZNF585B ZNF382 BLVRB CYP2B6 TMEM143 COQ8B B3GNT8 HNRNPUL1 AKT2 AXL BCKDHA TSLIG3C FKRP SULT2A1 CEACAM16 APOC1 RINL CNFN ZNF790 CEACAM8 BCAM ATP1A3 C19orf47 APOE PSG9 KDELR1 TIMM50 GRIK5 GGN GRIN2D TGFB1 SLC1A5 RPS19 SIX5 BBC3 KPTN CCDC9 STRN4 IFNL2 PNMA8A EIF3K LGALS7B QPCTL PLAUR SYNGR4 LGALS13 C5AR1 KLC3 SELENOW ZNF223 CLIP3 ZNF574 MED29 PRX FBXO17 ERCC1 IFNL1 ZNF224 RELB CYP2A13 NKPD1 PPP5C CEACAM21 IRGC CLASRP EML2 INAFM1 WDR62 ZNF540 ZNF225 APOC4 KCNN4 OPA3 PAF1 ZNF850 SNRPD2 NAPA GMFG MARK4 ZNF571 FOXA3 ZNF546 GIPR NOP53 DYRK1B CCDC61 PSG4 PPP1R13L TRAPPC6A IFNL3 PSMC4 TMEM145 PSG5 DHX34 PPM1N ZNF345 TOMM40 ZNF155 TPRX1 XRCC1 GEMIN7 TMEM91 MAP3K10 ZNF585A VASP PHLDB3 ZNF230 PSG8 PSG6 PLD3 ZNF541 CYP2F1 ZFP82 SUPT5H PRKD2 AP2S1 ZNF222 ZFP30 DMPK ETHE1 SRRM5 PSG11 B9D2 ZNF221 PAK4 ZNF283 COX7A1 DPF1 ZNF285 BLOC1S3 TBCB ODAD1 ITPKC SIPA1L3 WDR87 SHKBP1 ZC3H4 CD79A FBXO27 CAPNS1 ZNF573 LYPD3 NPAS1 TEX101 LMTK3 ZNF570 ACTMAP ZNF45 IRF2BP1 ZNF875 LIPE ZNF404 BCL3 ZNF568 ECH1 ZNF793 GPR4 CATSPERG SELENOV LGALS7 DMWD CRX GNG8 POLR2I RPS16 FBXO46 SERTAD1 NOVA2 FCGBP LRFN1 CALM3 LIG1 DLL3 ACP7 PSG2 IGSF23 SPTBN4 MRPS12 ZNF112 CEACAM7 DACT3 ZNF284 C19orf33 ZNF829 CXCL17 SYMPK EID2B APOC2 ZNF428 MEGF8 NECTIN2 PSMD8 SAMD4B ZNF529 ZNF526 CLC MYPOP CYP2S1 CD177 POU2F2 IGFL1 ZNF226 HIF3A ZNF383 DMAC2 LGALS14 PLA2G4C ZNF234 ERCC2 SYCN PRR19 PPP1R14A CYP2A6 ZNF565 LYPD4 CEACAM20 CEACAM6 ZNF569 NUMBL EGLN2 BICRA PLEKHG2 ZNF780A PSG1 ZNF114 CAPN12 KCNJ14 IGFL4

Column: pmed.1002201.s013.xlsx-HR_HER2-_deletion-3p14_3
Caption: HR−/HER2− samples in order to control for disease subtypes. Focal peaks are listed in **S4 Table**  Gistic2 results.(XLSX)  Click here for additional data file
Genes (1019): MSL2 LRTM1 NUP210 P2RY13 SERPINI1 GYG1 SLMAP LAMB2 UQCC5 DRD3 EXOSC7 NPRL2 LSG1 CPA3 STAB1 VGLL3 HEMK1 TREX1 RPSA TM4SF1 LMOD3 PYDC2 GRM2 SLC22A14 MECOM ARL6 SENP2 PCCB HTR1F B3GNT5 PLCL2 CCDC50 SPATA12 PARP15 KBTBD12 DRC9 ASTE1 PLS1 CCR4 FAM43A MAP4 TF MASP1 SOX2 GOLIM4 NFKBIZ ATG7 ATP13A3 NECTIN3 RASA2 MFN1 NR1I2 CAND2 CCDC14 ABHD14B SKIL IFT57 CCRL2 PTH1R PDZRN3 ARF4 IL17RC DAG1 SLC25A26 CD86 ALDH1L1 SYNPR MITF TRPC1 LZTFL1 HES1 LEKR1 CFAP20DC CNTN3 GHSR ACTL6A DNAH1 QRICH1 ETV5 TLR9 PIGX RAP2B SCAP RTP1 PLOD2 DNAJC13 BBX NBEAL2 NMNAT3 DNAJB8 CHST2 UPK1B PARP9 OR5H14 MELTF PXYLP1 COL6A6 GATA2 DALRD3 CEP63 HSPBAP1 HGD FAM162A UBA3 STAC IQCJ-SCHIP1 XPC KCNAB1 LRIG1 C3orf70 CLCN2 USP19 BSN SMC4 HACL1 TAGLN3 ARIH2 TMEM158 EIF4E3 GRM7 OXSM SPCS1 RPL32 GASK1A EAF2 SACM1L RAD18 EBLN2 TSC22D2 TKT PLSCR5 TBCCD1 SATB1 ROBO1 P2RY1 GPR160 IQCF5 ARL14 THUMPD3 XYLB POMGNT2 OR5H2 MB21D2 ATXN7 KLHL24 TTC14 CHCHD6 A4GNT ERICH6 CEP97 MYRIP GOLGB1 LIPH TRA2B ITIH1 COMMD2 MUSTN1 OPA1 LNP1 COL8A1 TNFSF10 KRABD1 SHOX2 PPP1R2 GADL1 PAQR9 BAP1 ECE2 IRAK2 SYN2 STT3B RTP4 EMC3 PLCXD2 PLXNA1 ZKSCAN7 ALS2CL MYH15 ATP2C1 SLC9C1 NAA50 SEC13 CLEC3B OR5K2 NME9 TRIM71 METTL6 FSTL1 AMT CD200R1 FAM194C GMPPB KLF15 THOC7 GALNT15 PBRM1 PRKCI RTP3 SLC26A6 VHL ABCF3 GPR171 HYAL2 CTDSPL CSTA CCDC12 BRPF1 OR5H1 SHISA5 VGLL4 USP13 KCNH8 AGTR1 PFKFB4 SLC6A6 ANKRD28 OXNAD1 NPHP3 NCBP2 PLCH1 SEMA3G ARHGEF3 FGF12 CCDC80 IFT80 C3orf38 ZNF619 DCBLD2 PRSS50 ST6GAL1 CFAP91 IL5RA IGSF11 SENP7 NISCH RNF7 ASB14 ADAMTS9 GHRL TATDN2 MRAS HDAC11 PLXND1 TCAIM FBXW12 EOMES LSM3 ATP11B SLC6A11 ZNF589 TXNRD3 ZMYND10 MUC13 UBA5 TMIE NEK11 PLA1A NLGN1 SI SLC22A13 ARMC8 KIF15 ACAA1 CAMP CADM2 GNB4 FGD5 SELENOT TRMT10C PARP14 PDIA5 SPSB4 SEC61A1 CMC1 CPNE4 BDH1 RBM5 TRAT1 TCTA CGGBP1 B4GALT4 ARGFX SPTSSB CCDC39 NCEH1 CFAP100 GP9 ROBO2 GLB1 ALAS1 ANO10 DNAH12 CDCP1 RNF13 TAFA1 KBTBD8 TMCC1 TRANK1 SCN5A RNF123 LMCD1 LSMEM2 P2RY12 SLC15A2 GPR87 QTRT2 TAFA4 TM4SF19 NEK10 PFN2 STIMATE-MUSTN1 IQCB1 PHLDB2 VEPH1 LRCH3 ADGRG7 VIPR1 RUVBL1 CCDC51 RYBP ZDHHC3 DHFR2 DCUN1D1 SPINK8 PXK STXBP5L MANF SUCLG2 WNT5A KAT2B NEK4 U2SURP WDR6 GABRR3 ZNF860 FRG2C IQCF6 APPL1 THRB LRRN1 TIGIT TMEM108 PRR23A DNASE1L3 SERPINI2 CAV3 TFRC HCLS1 DVL3 NXPE3 CX3CR1 CMTM8 SRGAP3 HYAL1 KALRN ACVR2B PPP4R2 PRKCD RFC4 KIF9 SLITRK3 EIF2B5 LTF AADAC DPH3 TMEM207 SCHIP1 CNBP IHO1 CAMK1 THPO ZBBX SCN10A FILIP1L CHL1 STX19 CTNNB1 UBP1 DHX36 PHF7 IGSF10 ZNF660 MME ARL13B SGO1 OXSR1 ACTRT3 SEC22A COL7A1 ROPN1 DZIP1L FHIT LRRFIP2 IMPDH2 UQCRC1 ZBED2 MLF1 MTMR14 PPM1L ABHD10 KPNA4 LAMP3 PTPN23 TMF1 KY TMEM212 VILL CAPN7 IL17RE NKTR CYB561D2 ZBTB11 PIK3R4 LYZL4 LRRC3B HEG1 ZNF662 OSBPL10 ISY1-RAB43 ZMAT3 ATP1B3 TEX264 TOP2B CMTM7 NGLY1 XIRP1 ADPRH ACOX2 RBMS3 TM4SF4 HRG CMTM6 SIDT1 GRIP2 FETUB OR5H6 PCOLCE2 PDCD10 DGKG TSEN2 PRR23C CHST13 NRROS TASOR ACAP2 RYK RHOA FLNB PLAAT1 RBM15B UBE2E1 CEP15 ST3GAL6 SLC35A5 INKA1 ZCWPW2 PROS1 PAK2 GSK3B TADA3 CCR5 RNF168 KLHL18 ELP6 CLRN1 KCNMB3 LRRC2 ACTR8 GPR62 KNG1 TUSC2 TRIM59 ATRIP OR5AC2 MON1A MST1R LRRC58 ZNF197 MORC1 CRBN C3orf62 WDR5B CPN2 SNRK EPHA6 ACP3 MYD88 ATR TMPPE H1-8 SETD5 ABTB1 CCDC54 FBLN2 CCDC191 VPS8 DBR1 ZPLD1 CHCHD4 EIF1B LSAMP SENP5 C3orf52 CLDN16 SSR3 ARHGEF26 WDR49 MCM2 DLEC1 SHQ1 NMD3 TBL1XR1 HYAL3 ANKUB1 HIGD1A ATG3 ANAPC13 PPARG TRAIP SLC38A3 TFG ZNF620 PSMD6 PRICKLE2 CD200R1L CFAP44 GORASP1 SLC25A20 MRPS22 VWA5B2 TMEM44 RAB7A IQCF1 DOCK3 CCNL1 TRIM42 FANCD2OS SLC2A2 PIK3CA PTPRG TMEM40 ZNF445 SLC7A14 RASSF1 UCN2 NUDT16 TNNC1 SMARCC1 RHO SUMF1 KLHDC8B SLC12A8 STIMATE CISH ZNF639 NME6 DYNC1LI1 P3H2 CHDH CNOT10 SNX4 DNAJC19 ZNF621 EPHB1 CAMK2N2 SETMAR SCN11A PIK3CB CRTAP ITGA9 DPPA4 C3orf18 CD80 EHHADH GXYLT2 DUSP7 ZIC4 OTOL1 MST1 AADACL2 POC1A CCDC13 WDR53 GNAT1 TMEM45A TIMMDC1 ZIC1 GPR149 OGG1 CNTN4 IL17RD PROK2 DZIP3 FOXL2 PARP3 TNIK ADCY5 WDR82 OR5K3 MAP6D1 IP6K2 FAIM CCR8 TNK2 GPR15 OSBPL11 SLC51A C3orf22 FYCO1 H1-10 AMOTL2 GRAMD1C MBD4 NR2C2 CACNA1D TRAK1 ZDHHC19 TOMM70 USP4 SAMD7 NCK1 JAGN1 DHX30 TAMM41 XXYLT1 FAM107A CHMP2B TPRA1 CACNA2D3 RPL15 DCAF1 EIF4G1 UROC1 PCNP TIMP4 ACY1 FYTTD1 GFM1 CBLB CLSTN2 KIAA1143 PCBP4 GPR156 CYP8B1 APOD CEP19 ARPP21 RBM6 RPL22L1 CAMKV MGLL PCYT1A SLC9A9 C3orf49 MYNN MAPKAPK3 PDHB MAGI1 ATP13A4 RPP14 PLSCR4 ZBTB38 ZNF148 DENND6A GTF2E1 COPB2 SSUH2 GBE1 CXCR6 ZDHHC23 HTR3C COLQ LHFPL4 SLC33A1 MRPL47 EXOG RPL24 ADIPOQ ALCAM BTD PARL DLG1 PSMD2 EPHA3 ATP2B2 SEMA5B ITPR1 SLC25A36 GRK7 FEZF2 OR5H15 PLXNB1 GUCA1C WDR48 ILDR1 ATP6V1A CPOX ZNF501 IQSEC1 KPNA1 UMPS TMEM115 C3orf80 LRRC31 TP63 PRKAR2A ERC2 SELENOK RFT1 SFMBT1 NT5DC2 ARHGAP31 DTX3L WWTR1 KCNMB2 SST TMPRSS7 CCDC174 WNT7A GOLGA4 NR1D2 CCR9 RABL3 GPD1L HPS3 PRR23B RAB43 HRH1 CDHR4 OR5K1 DIPK2A PEX5L RBSN NDUFAF3 ZBTB20 ACAD11 LPP FBXO40 RAF1 MYLK FOXL2NB MISO1 TRNT1 RARB GTPBP8 KLHL40 HHATL SLC41A3 CD47 TM4SF18 NAALADL2 RARRES1 SUSD5 STAG1 SETD2 MAGEF1 CLDND1 GP5 NDUFB4 UTS2B ARPC4 PIGZ IFRD2 CCK DCP1A TEX55 NCKIPSD TMEM39A TMEM43 TWF2 PLD1 YEATS2 IFT122 BFSP2 MUC4 AZI2 CIDEC CPB1 SEC62 RPUSD3 MBNL1 CFAP92 DAZL CASR SRPRB MCCC1 SOX14 PDCD6IP CRIPTO ITGB5 FBXL2 XRN1 RPL35A ITIH4 ZNF717 TTLL3 SERP1 B3GALNT1 P4HTM EIF4A2 ZBTB47 CELSR3 EIF2A EAF1 SS18L2 UBXN7 CIP2A TIPARP OSTN CDV3 SLC6A20 RIOX2 FBXO45 FNDC3B BCHE NKIRAS1 CDC25A CCR2 ULK4 TGM4 HACD2 GNL3 ZNF80 CRYGS CCR1 RAD54L2 CNTN6 KLHL6 LRRC34 TTC21A MLH1 ABI3BP MED12L DYNLT2B RRP9 RPL39L SH3BP5 EFCC1 CPNE9 TOPBP1 EIF5A2 DNAJB11 CHRD ABHD14A EEFSEC MRPS25 ECT2 EDEM1 ALG1L2 PLCD1 ZNF35 GAP43 SMCO1 MYL3 SLCO2A1 IL12A ALG3 GMPS P2RY14 LRRIQ4 ZNF654 MIX23 GNAI2 SPATA16 ARL6IP5 HHLA2 CCDC66 XCR1 POU1F1 RPN1 ABHD5 AP2M1 POGLUT1 LRRC15 UBE2E2 FOXP1 PDE12 ATP13A5 CADPS PODXL2 RTP2 PRRT3 NICN1 GPR27 CLDN11 SLC35G2 LARS2 RFTN1 RBP2 NIT2 DCLK3 CRELD1 PTX3 ABCC5 GMNC SLC49A4 SLC25A38 RPL14 CSPG5 ZNF502 HTR3D SUCNR1 CEP70 OXTR MCF2L2 ARL8B SLC4A7 CLDN1 RUBCN GPX1 MUC20 CMSS1 EFHB IL17RB CLASP2 TMEM41A IQCF3 FAM131A IQCJ PLSCR2 RSRC1 SEMA3F ARPC4-TTLL3 SEMA3B IMPG2 GK5 UBA7 MRPL3 RMP64 HLTF ESYT3 BRK1 PPM1M RAB5A TMEM42 ACAD9 POLQ CLDN18 FANCD2 PLSCR1 CCDC71 BHLHE40 CACNA2D2 BCL6 LIMD1 ROPN1B APEH AHSG FXR1 COPG1 IL20RB LMLN SEC22C PPP2R3A NDUFB5 AMIGO3 COX17 HTR3E DPPA2 LXN ABHD6 TBC1D5 COL6A5 GLYCTK ABHD14A-ACY1 HMCES FAM3D ISY1 PP2D1 PHC3 CD96 ZXDC MAP3K13 BOC EPHB3 TMEM89 TBC1D23 RPL29 ITIH3 MOBP SPICE1 EOGT IGF2BP2 SNTN TMA7 POLR2H NSUN3 CSRNP1 GCSAM CCR3 EPM2AIP1 RAB6B BTLA EFCAB12 SLC6A1 KCTD6 RETNLB IL1RAP ENTPD3 IQCF2 SIAH2 MKRN2 TGFBR2 IP6K1 CP USF3 ZNF385D RBP1 TRH FRMD4B POPDC2 TFDP2 GLT8D1 TOPAZ1 TPRG1 MFSD1 CD200 OR5K4 HESX1

Column: pmed.1002201.s013.xlsx-HR-HER2-_deletion-17p11_2
Caption: HR−/HER2− samples in order to control for disease subtypes. Focal peaks are listed in **S4 Table**  Gistic2 results.(XLSX)  Click here for additional data file
Genes (158): NEK8 RSKR FAM222B CCL15 CCL3L3 SLC47A1 CCL13 CCL8 CCL14 RPL23A UNC119 TBC1D3G MAPK7 LYZL6 FOXO3B SLC6A4 LGALS9 ALDOC RFFL RNF112 SUZ12 KCNJ18 SLC13A2 ZNF830 GRAPL CCL3 BLMH ANKRD13B ASIC2 AKAP10 TBC1D28 BLTP2 TRAF4 MFAP4 CCL7 ALDH3A1 ADAP2 SLFN14 SSH2 ULK2 SLC35G3 RAB11FIP4 EFCAB5 SLFN5 AP2B1 SPACA3 CCL1 CDRT15L2 FOXN1 MAP2K3 SDF2 SEBOX KSR1 SLFN11 TVP23B PROCA1 TMEM98 CCL23 RAD51D EVI2B CCL3L1 NOS2 TBC1D3H TNFAIP1 PIGS NLK NATD1 CCT6B PIPOX TBC1D3C DHRS13 VMA12 EPN2 B9D1 SUPT6H CCL4L1 NF1 ALDH3A2 TLCD1 SLFN12 PEX12 RHOT1 TMIGD1 ATAD5 LGALS9B SPAG5 CCL2 LGALS9C LRRC37B USP22 VTN TP53I13 ZNF207 COPRS KCNJ12 SLFN13 SPECC1 PGBDF C17orf75 UTP6 PSMD11 CDK5R1 SACK1G SLC5A10 CCL11 TAF15 POLDIP2 CCL4 RAB34 CCL4L2 GOSR1 RASL10B EVI2A SLFN12L GAS2L2 CRLF3 TBC1D3B LIG3 TAOK1 FLOT2 TEFM CCL18 GRAP SARM1 PRPSAP2 CCL5 OMG SEZ6 TMEM11 FNDC8 FBXW10 ERAL1 CORO6 SLC47A2 MYO18A WSB1 RNF135 TMEM97 CRYBA1 DHRS7B CPD GIT1 RDM1 IFT20 HEATR9 NLE1 CCL16 TMEM132E MYO1D PHF12 SLC46A1 ABHD15 LYRM9 NSRP1 RHBDL3 NUFIP2 MMP28 UNC45B

Column: pmed.1002201.s013.xlsx-HR-HER2-_deletion-19p13_3
Caption: HR−/HER2− samples in order to control for disease subtypes. Focal peaks are listed in **S4 Table**  Gistic2 results.(XLSX)  Click here for additional data file
Genes (111): NFIC FAM174C TIMM13 FSTL3 CDC34 PLK5 LSM7 CIMAP1D KLF16 MED16 AZU1 GPX4 NDUFS7 ELANE MEX3D CSNK1G2 GNA15 ZNF556 ABHD17A SGTA GNA11 LINGO3 CBARP AMH TCF3 PEAK3 MBD3 ATP5F1D SHC2 CNN2 PRTN3 MKNK2 BTBD2 ZNF554 WDR18 SCAMP4 REXO1 ARHGAP45 PLEKHJ1 PLPP2 REEP6 SPMAP2 DOHH GNG7 SMIM24 POLRMT PRSS57 RPS15 CIRBP TEKTIP1 GZMM NCLN UQCR11 TLE2 EFNA2 GAMT OR4F17 PTBP1 JSRP1 ZNF555 CELF5 OAZ1 MIER2 AP3D1 ZNF57 TLE6 CFD ARID3A DOT1L SLC39A3 FZR1 PALM R3HDM4 SF3A2 GADD45B TMPRSS9 TPGS1 SBNO2 TMEM259 DIRAS1 MADCAM1 KISS1R FGF22 C19orf25 HCN2 MOB3A STK11 BSG MFSD12 S1PR4 IZUMO4 MIDN PCSK4 POLR2E APC2 TLE5 PLPPR3 ADAT3 ONECUT3 RNF126 DAZAP1 LMNB2 THOP1 ZNF77 ADAMTSL5 GRIN3B MISP C2CD4C ABCA7 ATP8B3 SPPL2B

Column: pmed.1002201.s013.xlsx-HR-HER2-_deletion-11q25
Caption: HR−/HER2− samples in order to control for disease subtypes. Focal peaks are listed in **S4 Table**  Gistic2 results.(XLSX)  Click here for additional data file
Genes (250): SCN4B VPS26B CHEK1 ANKK1 OR10G7 SLN TMEM218 FLI1 TLCD5 CD3D JAM3 EXPH5 CASP1 RNF214 HEPACAM PATE2 OR8G5 HSPB2 C11orf87 ZBTB44 BLID CD3G AASDHPPT PPP2R1B KIRREL3 C1QTNF5 ZNF202 SLC35F2 OR8B12 OR8B3 OR6M1 DLAT CRYAB KBTBD3 OR10S1 SC5D C2CD2L DRC12 PUS3 ATP5MG OR10G8 CASP12 SCN2B DDX6 NHERF4 SIRAL1 NXPE4 NCAPD3 ST3GAL4 MPZL2 THYN1 BTG4 NFRKB PRDM10 KCNJ1 OR8D4 MSANTD2 CASP4 BARX2 FEZ1 TEX12 TIMM8B H2AX PANX3 OR8G1 C11orf52 DSCAML1 IL10RA OR10G9 TMPRSS13 CASP5 VWA5A TP53AIP1 CCDC15 ZW10 TBCEL APOA4 ABCG4 DDX10 FXYD6 ARHGEF12 NECTIN1 HYOU1 OR8D2 SORL1 GUCY1A2 IGSF9B NRGN RBM7 USP28 BACE1 SIDT2 APOA1 PATE1 ETS1 ACRV1 TIRAP MPZL3 CLDN25 MSANTD4 ALG9 HEPN1 TTC36 TECTA UBASH3B DCPS RAB39A DDX25 ARCN1 BUD13 OR6T1 PIH1D2 VPS11 CRTAM CARD18 HMBS KMT2A FXYD6-FXYD2 LAYN BCO2 SDHD NXPE1 ST14 SIAE PDGFD CXCR5 PCSK7 DPAGT1 APLP2 ACAD8 USP2 MFRP HSPA8 FDXACB1 ZC3H12C HTR3A REXO2 TAGLN TRAPPC4 ADAMTS8 POU2AF3 RPS25 NLRX1 HINFP NCAM1 RPUSD4 GLB1L3 OR8B2 CUL5 SPATA19 FOXRED1 DRD2 OR8B4 ADAMTS15 POU2AF1 POU2AF2 CFAP68 CWF19L2 POU2F3 APOC3 ACAT1 NXPE2 DYNC2H1 OR10G4 TRIM29 SIK2 DIXDC1 CEP164 JAML STT3A ZBTB16 TMEM225 SPA17 SLC37A4 PATE4 KCNJ5 ZPR1 PATE3 BSX C11orf71 ELMOD1 TMPRSS4 PAFAH1B2 UBE4A OPCML IL18 MCAM CADM1 GRIA4 NKAPD1 VSIG2 CENATAC RDX SRPRA ROBO3 OAF JHY NTM SCN3B ALKBH8 TTC12 TMEM45B ATM CBL CD3E BCL9L OR8B8 PTS TMEM25 HTR3B GRIK4 ROBO4 HOATZ EI24 DDI1 HYLS1 B3GAT1 TMPRSS5 ESAM OR8D1 CLMP NNMT SIK3 CDON PLET1 THY1 APOA5 FYRD1 TREH GLB1L2 UPK2 C11orf65 SNX19 SLC37A2 GRAMD1B RNF26 OR4D5 FXYD2 ARHGAP32 PHLDB1 FDX1 FOXR1 NPAT IFT46 CARD16 OR8A1 ARHGAP20 OR6X1 PKNOX2 POGLUT3

Column: pmed.1002201.s013.xlsx-HR-HER2-_deletion-2q37_3
Caption: HR−/HER2− samples in order to control for disease subtypes. Focal peaks are listed in **S4 Table**  Gistic2 results.(XLSX)  Click here for additional data file
Genes (101): AGXT SNED1 PRSS56 NEU4 TWIST2 DUSP28 SPP2 SAG ALPP UGT1A1 GIGYF2 RNPEPL1 UBE2F KCNJ13 NMUR1 PER2 ACKR3 PASK D2HGDH ASB18 UGT1A6 HDAC4 UGT1A5 COPS9 UGT1A9 KIF1A B3GNT7 UGT1A8 NEU2 ALPG ANKMY1 NGEF FARP2 NUCLEOLIN TIGD1 ILKAP ESPNL PRR21 NDUFA10 HDLBP GBX2 DGKD SH3BP4 DIS3L2 OTOS MTERF4 LRRFIP1 THAP4 UGT1A4 OR6B3 UGT1A10 KLHL30 DTYMK ALPI DRC11 COPS8 STK25 COL6A3 GPR35 GAL3ST2 TEX44 PDCD1 MAB21L4 ASB1 CHRNG CAPN10 GPC1 USP40 INPP5D RAMP1 RBM44 EFHD1 ANO7 RAB17 PRLH EIF4E2 CHRND ING5 AQP12A TRPM8 MLPH COPS7B PDE6D UGT1A3 AGAP1 HJURP NPPC PPP1R7 PTMA ECEL1 IFT54 UGT1A7 OR6B2 SNORC HES6 ARL4C ATG4B BOK SCLY AQP12B ATG16L1

Column: pmed.1002201.s013.xlsx-HR-HER2-_deletion-14q13_2
Caption: HR−/HER2− samples in order to control for disease subtypes. Focal peaks are listed in **S4 Table**  Gistic2 results.(XLSX)  Click here for additional data file
Genes (11): CFL2 PSMA6 SPTSSA PPP2R3C SRP54 PRORP NFKBIA BAZ1A EAPP SNX6 FAM177A1

Column: pmed.1002201.s013.xlsx-HR-HER2-_deletion-13q22_2
Caption: HR−/HER2− samples in order to control for disease subtypes. Focal peaks are listed in **S4 Table**  Gistic2 results.(XLSX)  Click here for additional data file
Genes (73): MYCBP2 TDRD3 UTP14C SCEL EDNRB SERPINE3 KLF5 PRR20B KCTD12 CYSLTR2 UCHL3 CDADC1 MLNR CLN5 INTS6 DHRS12 RCBTB2 TBC1D4 TMEM272 PHF11 CNMD NEK5 ALG11 POU4F1 SLAIN1 RNASEH2B DLEU7 OLFM4 FAM124A FNDC3A SPRYD7 KLHL1 NEK3 DIAPH3 EBPL RBM26 FBXL3 WDFY2 MZT1 THSD1 SUGT1 KLF12 CCDC70 HNRNPA1L2 PCDH8 ATP7B PRR20E VPS36 PCDH20 OBI1 RCBTB1 PCDH9 ARL11 SETDB2 PCDH17 PRR20C COMMD6 CKAP2 LPAR6 DACH1 KCNRG PIBF1 PRR20A NDFIP2 KPNA3 SPRY2 CAB39L DIS3 LMO7 PRR20D RB1 BORA TRIM13

Column: pmed.1002201.s013.xlsx-HR-HER2-_deletion-12p12_3
Caption: HR−/HER2− samples in order to control for disease subtypes. Focal peaks are listed in **S4 Table**  Gistic2 results.(XLSX)  Click here for additional data file
Genes (7): SLCO1A2 IAPP SLCO1B3 PDE3A AEBP2 SLCO1C1 SLCO1B1

Column: pmed.1002201.s013.xlsx-HR-HER2-_deletion-10q23_31
Caption: HR−/HER2− samples in order to control for disease subtypes. Focal peaks are listed in **S4 Table**  Gistic2 results.(XLSX)  Click here for additional data file
Genes (20): KLLN ACTA2 LIPF LIPM MINPP1 NUTM2D ANKRD22 NUTM2A SHLD2 LIPN PAPSS2 FAS PTEN STAMBPL1 ATAD1 GLUD1 RNLS LIPK FAM25A LIPJ

Column: pmed.1002201.s013.xlsx-HR-HER2-_deletion-5q22_1
Caption: HR−/HER2− samples in order to control for disease subtypes. Focal peaks are listed in **S4 Table**  Gistic2 results.(XLSX)  Click here for additional data file
Genes (18): GIN1 FAM174A CHD1 SLC25A46 MACIR FBXL17 SLCO6A1 PJA2 ST8SIA4 PPIP5K2 SLCO4C1 NUDT12 EFNA5 TMEM232 PAM FER RGMB MAN2A1

Column: pmed.1002201.s013.xlsx-HR-HER2-_deletion-1p21_1
Caption: HR−/HER2− samples in order to control for disease subtypes. Focal peaks are listed in **S4 Table**  Gistic2 results.(XLSX)  Click here for additional data file
Genes (5): AMY1C PRMT6 AMY1A AMY2A AMY1B

Column: pmed.1002201.s013.xlsx-HR-HER2-_deletion-7q11_21
Caption: HR−/HER2− samples in order to control for disease subtypes. Focal peaks are listed in **S4 Table**  Gistic2 results.(XLSX)  Click here for additional data file
Genes (51): LIMK1 FKBP6 POM121C ELN NSUN5 BCL7B ZNF92 RFC2 AUTS2 KCTD7 CALN1 TRIM50 ASL DNAJC30 GALNT17 TYW1B TMEM270 CLIP2 TRIM74 GTF2I BUD23 STX1A SPDYE5 BAZ1B TYW1 TRIM73 GTF2IRD1 GTF2IRD2 SPDYE8 CLDN3 VPS37D ABHD11 FZD9 METTL27 LAT2 SBDS TMEM248 TBL2 VKORC1L1 TPST1 NCF1 POM121 GUSB EIF4H GTF2IRD2B CASTOR2 RCC1L CLDN4 MLXIPL RABGEF1 CRCP
